Paper: PMC12276193
Gene lists read by software from the paper's tables and supplementary files (Rummagene). Names were converted to human gene symbols, whatever the organism studied; row order is not kept.

Column: 12672_2025_3200_MOESM2_ESM.xlsx-Supplementary_Table_3-Unnamed_7
Genes (47): ABCG8 ADH1B ADH4 AFG2A ANGPTL4 APOE APOH ARID1A ATXN2 BCL2 CD33 CELSR2 CMIP COBLL1 CPS1 ERLIN1 GCKR GPAM H2BC4 HNF4A JADE2 LINC02210-CRHR1 LST1 MAMSTR MED24 MEIS1 MLXIPL MTARC1 MYBPC3 NFE2L2 PCSK9 PDXDC1 PKHD1 PNPLA3 PTTG1IP R3HDM1 R3HDM2 RAB5B RFLNA SERPINA1 SIK3 SLC39A8 SLC4A8 SMARCA4 TCF7L2 TNFAIP8 TP53BP1
